Paper: PMC3287192 (part 1 of 2)
Source: Rummagene, which extracts columns of genes from supplementary tables. Genes are given as human symbols even where the study used another organism, and not in the table's order.

Column: supp_gkr868_nar-01809-d-2011-File010.xls-rev1-Gene_Symbol
Caption: Supplementary Data
Genes (367): SAMHD1, SLC18A1, MSL2, COX10, TAF4, STMN1, MAP2K5, MITD1, RNF141, ENTREP1, SLC25A36, CUBN, PITRM1, TTC29, LSP1, OPTN, CPNE3, NOXRED1, SLC4A1AP, NCF2, TRNAU1AP, KIF26B, ARL6, GOLGB1, SCAMP5, ANAPC2, BAZ2B, OFD1, PCYOX1L, GPR17, NFS1, TMEM47, RBM7, ATP2B2, TRPC4AP, CFAP58, RELA, DAPK1, YIPF6, GPX3, MYO9A, ZFPM1, RNF207, CELF5, MAK, C1orf21, DSP, RPS25, ABCC6, DDX6, MFSD2B, EXTL3, TAB2, KLHL6, TYW1, HELQ, ASAP1, MOCS2, C9orf72, ICOSLG, GDAP1L1, PLXNA2, ABHD12, CCDC90B, MAP2, NDUFB1, STXBP5, RPS21, ATP7B, SLC7A9, SAXO6, ARAP3, MYO1E, PDS5B, CAMTA1, HIVEP1, PEX10, NELFA, TIMP2, SLC35D1, ERCC6L2, CD72, TMEM141, DOCK5, ESPN, TTLL11, SLC35F2, UBR4, JPH1, SPI1, COTL1, TMCO6, CDKL5, CELSR3, AKT3, ATP10B, VIPAS39, ERBIN, RNF19A, HTR1E, TMPRSS7, SQSTM1, SORCS1, PAM, METAP1, BEGAIN, PAK5, SOX5, DPYSL4, IPPK, CCK, OSBP2, JADE3, FAXDC2, C10orf71, ABTB3, SLC37A3, PTGER4, BAK1, VRK1, MLIP, RNF214, CNN3, TTN, SPRED1, BRD2, STK17A, ITCH, PER3, SPRY3, TMEM131, NF2, SCYL2, REXO1, FLI1, KLHL32, NPHP4, PES1, NOCT, DNAJB5, TRMT2A, ZNF609, HERC1, BMAL2, BYSL, LRP6, MCTP2, POGLUT2, SYT6, COPB2, KIF5C, SLC26A11, LRP1B, PIGS, PREX1, TAFA4, NOB1, EVI2A, EFCAB14, YARS1, MNX1, CHL1, DUSP22, NFKBIA, ACSBG1, FERMT1, GTF2E1, TSC22D1, HOXB1, TTLL1, HCK, SETDB2, SCD5, ANKZF1, RAB40B, CCDC92, CCDC30, THADA, SLC36A1, MPPED1, CDC37L1, IKZF5, SIPA1L1, GABRG2, NT5C1B, SMCO4, PHYKPL, EFEMP1, DEPTOR, SDHD, PNLDC1, COL3A1, SBNO2, SVEP1, CNR1, STRADB, NEK6, FOXK1, CA5B, LRRCC1, FZD4, ALPK3, MACF1, FXYD6, HPCAL1, SPG7, GTPBP6, RAB40C, SRPX, PHACTR3, PNPLA2, IPO8, LAMA5, ADA, EXT1, RAC2, BRPF1, AGPAT2, NOL8, PGR, E2F8, EWSR1, TEX2, THYN1, WIPI2, GNG2, CRTC1, MAP3K3, SARAF, TSC1, FGGY, SGIP1, WIPF3, MDN1, UBTD1, WLS, MCAM, ACTR5, MCAT, CAMK4, PRDM12, STK10, CAB39L, GMIP, MED13L, ARHGEF3, DPEP1, IFT54, PABPC4, SPACA9, TECPR1, RASA2, GALNT16, MAPDA, STYXL1, NUMB, PPIL2, APOO, SLC35D4, ENY2, LRRC8A, PDXDC1, GFPT1, PTPRA, LYVE1, ALDH1A3, TNFSF11, NLRC5, NEFM, USF3, CDCA7, BBOF1, PEX14, TMEM123, LSM7, NUFIP2, TECTB, CA12, CYSLTR1, PTPRS, SRMS, TRIP12, TLCD3A, SEMA3C, RNF19B, RAF1, LRSAM1, CGNL1, KIF1B, JAM2, SSTR5, ARMC9, CAMK2D, MCF2L2, ITGBL1, FOXK2, SRP68, TBPL1, ADAD1, DNAJC7, AHCYL1, PTPRE, IDE, EGLN1, PANX3, DNM3, UBR3, REV1, CRYBA2, RAP1GAP2, BIRC2, COL4A4, MINDY2, ATOSA, OPHN1, HDGFL3, MYH4, ALDH7A1, SPO11, OSBPL10, AMER1, ANKK1, BUD13, FKRP, GLRX, GRK3, FAAH, RRP12, CDK11B, EDN2, TECR, OLA1, GRHL3, GPR39, ADORA2A, ZNF106, LPP, PLEKHM3, CASK, ACSM4, RAC1, TBC1D14, FRY, ICMT, B3GALT1, CPN2, SCAP, ANK3, TDRD9, RELN, CDKN3, CLSTN1, TCF3, GTF2H4, SLC2A5, IFT56, ALG13, SPTLC2, SIDT2, MMGT1, INSR, HMCES, TMEM119, RGS20, PRUNE1, MFSD6, TMEM59L

Column: supp_gkr868_nar-01809-d-2011-File010.xls-wrn-Gene_Symbol
Caption: Supplementary Data
Genes (160): SUGCT, LRRFIP1, LEF1, WNT5A, DPH5, ZMYND19, HMGCR, NT5C1B, SLC25A32, RASGRP3, LSM7, NEURL1, COL14A1, ALYREF, LIMK1, FOXF1, NSD1, TTLL9, LRRN3, CD247, LSS, FLCN, GRIP2, PAN2, PTGS1, PKP2, MTMR9, STMN3, TYRO3, SLC39A13, UQCRB, RNF41, MYO9A, DNA2, CP, CRB1, WDR59, RNF217, NHLH1, TCEANC, RPS6KA2, H2AC20, PRPF19, HID1, GJD2, ZDHHC23, DCN, ATF2, METTL16, EGR1, GOLIM4, METTL24, TMEM132B, MPP7, AKAP13, POLQ, SH2D1B, GABRA2, HYCC2, CPEB3, ADCY1, MLIP, EXD3, PKHD1, ACACA, KCNJ5, CACNA1G, ISM2, SLC4A2, NUP153, MYOF, ABCA3, PRELID1, BHLHE23, SEC16A, MPZL1, FIBIN, TNFSF10, ADAM22, TTC39C, SRGAP1, ANKK1, ESR2, DYTN, TMTC2, GOLGA4, SANBR, GABRG3, RHPN2, FDPS, KCTD20, SPMIP3, NCS1, TSC1, TRPM3, IGSF11, CDK3, SELENON, FOXN4, GJA5, FBXW4, CLC, MSRB1, GPRC5A, SECISBP2, RNF216, LIN54, CREB3L2, IRF2, ELOVL2, SWT1, CCDC91, LRRTM4, CEP192, ATP9A, PRIMPOL, ASPH, SLC2A5, DPP6, ANK2, THSD4, ABHD2, GGT1, PPIC, DACT2, SCD, EFCAB11, NOPCHAP1, TRIM28, NTPCR, TNFRSF18, BAZ2B, PDE10A, CEP290, CENPN, FANCD2, TMEM45A, ZMYND8, PLCD1, ABI3, RAX, FNIP2, DTL, RSPO3, ADAMTSL1, SYCP2, NPAT, OCA2, MAN1A1, DENND4A, GALM, STC1, FASN, PCDH9, PAQR3, MVB12A, DHCR24, GPR65, PRDM4, DNM1L

Column: supp_gkr868_nar-01809-d-2011-File010.xls-blm-Gene_Symbol
Caption: Supplementary Data
Genes (1263): CHORDC1, ADCY3, ANTXR2, LTBP1, ACTR3B, PGP, SMARCD2, BTAF1, ARHGAP17, DENND3, TULP4, NPRL3, RB1CC1, CIAO1, ADAMTS3, NAA60, ENTPD6, CD151, D2HGDH, STON2, PLA2G15, SETBP1, ARHGAP26, SHISA2, TP53I3, ANKRD13C, GPR176, SI, TRAF3, RBM38, CAST, DCXR, CYTH3, NR2C1, PLA2G4A, TWF2, RBKS, ANO5, LMO2, GLYR1, NCLN, MAP4K4, RNPEP, WDR20, KCTD7, EXOG, PRKAB2, CCDC149, WDR25, LRWD1, ATCAY, EIF2AK3, SLK, AMN1, POMGNT2, YPEL5, BTG2, TUSC3, PLEKHB2, RABEPK, TBC1D9B, COBL, TXNDC11, NEK4, DNALI1, ZNF704, CHMP4C, CTH, VPS54, AKAP12, C8orf33, COL17A1, ADNP2, MFSD1, GFUS, ENOPH1, HMGA2, ILKAP, MRPL28, NUBP1, BCL11A, LFNG, MYLIP, GADD45B, MAP3K4, CEP95, LEPROT, ALG14, PPP1R14C, AGTRAP, ATP1B1, MYL1, SCCPDH, DNAJA3, RBBP7, VRK3, CMC1, USP47, CDON, TUBGCP3, NEK3, CELF4, GPC4, KIF5C, MICAL1, GPR65, ZMYM2, ACSS1, STK10, ZNF512B, RAC1, ATP2B2, RPL21, NOTCH2, TMEM65, FOXK2, SGMS1, FAM162A, MYBL1, OSBPL1A, NDUFB6, IFT38, PDIA5, XYLT1, NTPCR, VPS35L, OCRL, PSMC3, PASK, MTHFD2, C1GALT1C1, CHURC1, FBXL14, MED9, PHLPP1, ARHGEF39, CAPN1, SFXN5, FBXL2, LYZ, CCNT2, LARGE1, EIF1B, USP18, FBXW4, IL10RA, CHMP1A, ANXA6, NCAPH2, GLMN, TTLL11, TM4SF18, ORC5, PPFIBP1, SPO11, CD200, USP31, ZCCHC7, NXPE3, DUSP4, RBM5, RGS18, PHF2, ICA1, NOTUM, ALG2, DPYSL4, TBCE, ACSL3, PLPPR5, TNIP2, NOD1, STAT1, FBXO8, PRKCI, METTL8, NDUFB10, ZNF598, PHC3, PMPCA, PDPK1, KAT2B, ARHGAP18, NUGGC, KCNT2, NT5C1B, PTEN, ETFRF1, RIN3, RHOT2, CLIP4, FBXL18, ERG28, PCMTD1, TAF8, MAL2, RMND5A, DCUN1D3, PTPN9, TANGO6, C1orf21, ATPAF2, CFAP251, CHSY1, USP22, JCAD, HMGN3, PARN, SETD5, HNRNPDL, SLC9A9, MME, TMEM74, PTPRR, HECW1, BCL2L1, EVI2A, SMC6, POF1B, IRF7, ZBTB21, IQCE, ARHGAP24, SLX9, FSCN1, PRR5, FBXO40, MVK, ITGA4, KHDRBS3, SCG2, MTF2, GMPPB, RET, ABCA3, SPATA7, KNSTRN, TEX2, RAB31, LGALS8, DNAH10, ANGPT1, RASGRP3, EFCAB5, CD47, CIRSR, PPP4R3B, PPM1F, PECAM1, RBBP6, WDR59, SYTL4, ARID1B, FNIP2, CXCR5, KDELR2, AP1S3, ZMYND11, GRB10, MEF2A, SRGAP3, BDH2, RRM2B, DDO, CNEP1R1, DYNLL2, PER3, DMAC2L, NUBP2, SLC16A14, UBALD1, ARG2, CCNA1, ECHS1, NDE1, INO80, SMCR8, CYFIP1, ATP2B1, CC2D2A, MECR, FRRS1, TBL3, LIG3, MGAT4A, PPM1B, ZDHHC21, PGGHG, TEX14, SNX13, KBTBD8, INTS15, GNB5, DCAF1, CIRBP, IDH3B, ATP2B4, ZDHHC13, QKI, SLC30A9, UNC50, PLCH1, CHN1, USPL1, SLC25A43, MCM5, HPSE, PARP8, RUNDC1, SIK3, FGFBP2, DSCAM, AGFG1, ACACA, SLC30A1, ITPRIPL2, ZNF277, SLC39A6, NDUFAB1, MAN1A1, ERBIN, METTL5, RASGRP1, TM9SF2, KIF18A, FAM114A1, CLSTN1, TTC29, KDM2B, SOCS4, XAF1, ANAPC10, MED16, ZCCHC2, SUZ12, SLC25A6, SFRP2, CLDND1, BRPF3, RGP1, USP7, ST7, FBXO15, ARIH1, PRKAR1B, TGFB2, GOLGB1, LIMD2, TXNDC5, E4F1, ARF5, SGK3, TMEM39A, CEP20, SLC35A1, PGAM5, MAP2, SNCAIP, BPNT2, RBM22, NBR1, INO80C, WIPI1, IL18, PLK1, PSAT1, MED14, UBXN6, RFT1, COQ2, EVI2B, NFKB1, ATAD3B, SRPRA, SLC25A17, PUS7L, ARHGAP12, GALNT17, PBK, GRAMD2B, OPTN, IFNAR2, LYRM1, MID1IP1, NAT2, SESN1, DTX4, GRAMD1B, ASB8, OTX2, NHSL3, LPAR4, DNMT3A, LACTB2, ASMTL, KDM5B, CCNG1, MYO10, NAGPA, CCK, CCDC82, SETD7, CHST12, TBC1D7, RNF128, CYRIA, UBE2I, CD44, CCDC43, HEXA, RUFY3, ORMDL1, SH3GLB2, SFRP1, EGFL6, SIK1, DENND2B, PPP1R7, CEP120, C7orf25, CUL2, TICRR, ATL1, COG7, ST3GAL2, JMJD8, DRG2, HPD, GIMAP8, PGS1, TIAM2, CASP6, BCL6, LMO4, ACADL, FAABTP, MGRN1, GNPTAB, SORD, ANKRD28, CROCC, IQSEC1, PRKCH, GNA12, PRPF19, IRF2BPL, NDUFAF4, SNX5, RPGR, GPR149, NOTCH1, MAFK, ACSL5, SLC48A1, FAR2, RNF139, WRNIP1, HYKK, GPSM1, PTCD1, MRRF, ALDH9A1, CD1C, NSMCE2, BBS5, TMEM87A, PRCC, RNF34, KDM8, ZFR, DOP1B, HEATR5B, ASB2, KCNMB1, MLLT6, NUDT1, RPL12, FRMPD4, LUC7L, CCDC34, DBT, SCD5, ADA, CRY1, LAMB1, VWA3A, ANKMY1, TMEM184C, KCTD5, UNKL, CCDC69, CACUL1, IL10RB, PHYH, PIH1D2, DIP2C, URM1, DNAJB11, TUBE1, PVALB, S100A10, THUMPD1, DYRK2, UHRF1, SLC13A5, DERA, RAD50, PCBD2, QTGAL, UBFD1, FCHSD2, TRAF3IP3, FAHD1, HGF, ILRUN, DNAAF9, ARSB, UBE2V2, ZYX, BRAT1, ARHGAP21, DCTN5, KDM1A, CMTM7, RPS6KA6, POM121, TMEM11, ARPC1A, NSMCE1, SCRN1, ASRGL1, HABP4, MT4, MGST1, ERLIN1, HTATIP2, NEIL3, CITED4, COQ7, UNC93B1, VLDLR, WAPL, TP53INP1, ELMO1, LRP8, TPBG, LPIN2, FRZB, SLC23A1, COPS3, TM4SF4, SLITRK2, RWDD1, CCDC50, RTN1, IKZF1, CLASP1, PDLIM1, PYCR3, TNFRSF8, TMCO4, MAP3K5, NTAN1, SF3B3, MPST, NDFIP1, ARHGAP45, DPM1, RAD51B, SLC36A1, BMERB1, PSMB2, HMGA1, CKAP4, IRF6, NPL, IL4R, CCR2, SLC41A2, SPOPL, SANBR, YPEL2, ZNF827, KMT2A, SLC39A8, SMCO4, DHX29, METTL22, WDSUB1, LARP1, ERCC4, CAP2, DEF6, BRCA2, BEND4, ABCC1, MAPT, GLCCI1, PTK2, TLR6, EARS2, GATD3, PTPRN2, DNAJB4, PDE4B, RNF14, UBE2J1, CFAP298, TMEM38A, CPEB1, HAGH, DUSP22, EZR, NIN, RNF216, PYGL, CEP192, MKKS, ASPM, DRAM1, ATAD1, MYO9B, POPDC3, B3GNT2, HIBCH, PTPRG, TBC1D8B, AKAP7, SDHAF3, KDM4B, UNG, TARBP1, FBXW7, PIK3R4, ALKBH3, FKBP6, NTHL1, MPP7, LPCAT3, CHLSN, ACBD6, ALG11, TSLIG3B, ATP6AP2, OTUD4, NHP2, GALNT2, JOSD1, ENO2, PHYHIPL, WDR19, MRPS34, TRIM2, PRSS35, ATOSA, TST, ALDH1A3, BLOC1S4, GTF3C1, C5orf22, SLC1A4, TNFSF10, TLK2, BAK1, LSM4, BORA, PEX16, STK38, JPH1, ALDH4A1, PARP3, DNAJB9, NEURL1, ANXA5, BAZ1A, SMG1, LCT, GSKIP, OGA, PHETA2, DDHD1, TUBB1, SPTLC2, TMEM41A, HSPBAP1, NDUFB4, RWDD3, NUDT6, CTSO, C6orf62, KCNQ2, EED, CPT1A, FBP1, AXIN1, EMC7, TRRAP, RMI2, NAF1, ATF7IP, MYOZ1, TIMM17A, PSAP, CIMAP3, CHST15, FBXO48, CYBB, ITGA1, SNX7, IRF4, EXTL3, IK, TNFRSF1B, CCNF, PIK3R1, KIFBP, SDCCAG8, ADAM33, DCUN1D1, TRAK1, RDM1, GPD1L, RILPL1, ANXA10, POLR3E, STC2, RXYLT1, ACO1, B9D1, RBPMS, FAM117A, ENKUR, DEGS1, WIPF1, GRK3, ANXA2, MSI1, SLX4, SNX25, DAP, CD3E, STARD3NL, ANKIB1, OSBPL3, MYRFL, TPR, DPF3, DNER, MRM2, ZBTB41, KLHL12, IFNG, COG2, PRPSAP1, HSD17B12, SECISBP2L, CDR2, ABI2, TRAP1, EBF1, LIN54, MAP3K7, RCOR3, TRABD, ERAP1, CIB2, MCEE, TPK1, ZNF106, SRSF5, ENTPD7, RARRES1, ATP6V1C1, FKBP5, CCNG2, RIPOR3, NCK2, TSC22D1, P2RY8, SPSB3, JAKMIP2, SOCS5, NCOA5, EEPD1, HSF1, SLC22A3, E2F5, LARP4, CCDC18, TSPAN12, CEP70, IFT140, TAB2, TNRC6A, LY6E, USP44, IGHMBP2, AAK1, IGF2R, ZFYVE9, MANEA, IRF8, PLTP, ABAT, DEDD, RNF19A, COMMD4, TM2D1, EXOSC10, GPHN, ARF4, DIPK2A, NFE2L1, YWHAQ, LMX1B, RALGAPA1, TPRA1, ESRP2, PPP3R1, KDM6A, TCP11L2, ZFAND2A, IGFBP7, LAMP2, PRPSAP2, ADGRB3, PAX3, SCG3, AFG1L, GID4, BAZ2B, OBI1, COQ9, ENPP3, DNAI3, CABCOCO1, PPP1R13B, FKBP9, PIGQ, RASA2, ELF1, PKP4, EME2, TLE1, MTRES1, LBH, KCNK1, DGCR8, ZDHHC20, ISCA1, JCHAIN, ELK4, ENTPD1, WDR90, EDNRA, DLEC1, CHMP6, KRT19, GATB, NUDT19, FUBP3, ITGB2, CAMTA1, IGF2BP3, NRP1, TMEM260, STX6, TNFRSF18, DOCK7, TRNAU1AP, ULK3, DGKQ, POLH, RBP2, CRAMP1, CHST11, RGCC, MAD1L1, SGTA, MXI1, RIC8A, MTSS1, NF1, E2F8, FBXW2, TXLNA, OSGIN1, ZNG1A, CREBL2, GLS, SYBU, STARD5, RNFT1, CLASP2, HEATR3, ADIPOR2, KCNK10, BLK, FHOD1, AMOT, ALG1, MOXD1, ZNF511, PRKCE, OSMR, R3HDM1, WWC1, EIF2AK1, RAB20, SLC9D1, SNN, KCTD10, GNPDA2, TMEM161B, GMPR, ACAD11, BLM, TIMM21, MAPK11, SYNGR3, NSUN6, FABP5, BTBD1, NRBP1, BRD2, TMA7, IFT52, RCN1, SGCB, PTCHD1, MCRIP2, SLC45A4, GPM6B, RNF141, CCR6, GINS1, PROKR2, NREP, ADAMTS6, TBX6, MAPK8, GPR155, SUPT3H, CRISPLD2, INSIG1, MTHFD1L, SNRNP25, GET4, PEX6, SLC6A6, UBN1, ARL9, PRKCD, CHST10, CBX1, ACBD7, OSBPL10, USP36, DDA1, TET1, GALNT11, UQCRC2, ACO2, TBC1D19, MAGI2, LRRC40, MRPS35, HYLS1, EML4, DHRS11, GPR146, BCL2L14, CRYM, TSC22D3, RELL1, XPC, MTMR2, SAMSN1, SPECC1L, PIP4P2, SLC35C1, PIP5K1B, PEX3, SRD5A3, MTX3, SIPA1L1, HSPA13, DNAAF5, ALKBH2, CYTH4, MIGA1, GLIPR1, ALS2, CREB3L2, CFAP36, PARPBP, GSPT1, MAP2K3, PTH1R, TNFRSF21, ACAA1, SAT1, STT3A, TRIM37, SYCP3, SPATS2, PALB2, TNS1, MDK, NAB1, CYTIP, LARP4B, CNOT4, AHCTF1, IL21R, TMEM47, MACF1, FLT1, ARHGEF17, HSD17B10, COX19, ADD3, FBXL17, PDGFB, ANTKMT, NDST2, ACOX1, CSRNP1, PRKAG2, APBB1IP, CBLN4, CNST, RAB8A, LMAN1, CREB3, COLEC11, NAPRT, CPNE3, RPN2, PACSIN3, PLCH2, HSP90AB1, ITGB1BP1, PROS1, AMOTL2, LRCH2, RBM33, EPN2, GLT1D1, IFT81, ANK2, ZNF318, CRK, NFATC2, SDC1, FUT8, LSP1, ABTB3, TTC7B, SLC16A3, CTNND1, DGKH, TUBD1, NAA40, ESCO1, PHF14, HELQ, SPIDR, ABCC10, PTGER3, GALK1, MLLT10, TF, GFRA4, IFT80, SNX3, DHRS2, MACO1, AK4, CRADD, BRI3BP, DAGLB, SLC25A42, SIRT5, MLEC, SLC5A12, P2RX5, RAD52, XPO6, ASXL1, TMEM200A, TMEM120B, CWF19L2, COG3, UPF2, ST6GALNAC4, CCDC13, SSX2IP, PDXDC1, TOX3, MLST8, NRXN3, UGCG, GDE1, HS6ST2, USP42, GNPDA1, DYNLRB2, FAIM, FZD4, ZNF516, XPR1, CPOX, ECI1, SCIN, GNPTG, METTL9, CTSD, LITAF, MAPK1IP1L, ALCAM, CLSPN, JMJD1C, DUSP3, NEK6, NKIRAS1, MSANTD2, MRAS, MCM3, SLC47A1, QPCT, NUDT16L1, IL2RG, TESC, CLEC16A, VAMP3, RBM15, CDKN2B, EPB41L2, NEXN, OSBP2, SNX4, PNRC1, DTL, DYNC2H1, TSPAN4, CSTB, CHST2, MPZL3, PXYLP1, PTPN5, VPS53, COQ10B, FABP3, CABLES1, LIN28B, PALS1, SMAD3, TSR3, QRICH1, CDCA8, L3MBTL3, KIAA1217, KCNA2, ARRDC2, WSCD2, MANF, ELOVL7, SUPV3L1, NT5C3B, NSFL1C, ATP9B, MTARC2, TM6SF1, SVIL, NEDD9, RAPH1, PFKP, ZW10, NIPA1, KDSR, VMP1, MYRIP, KIF2A, GNPAT, PHYHD1, RSL1D1, VPS29, SLC35G1, SON, CA12, REPS2, GSN, MARK1, AP3S2, BLVRA, DENND1B, NRG4, PRIM2, CDS2, SEC24D, DUSP14, TMEM64, CCDC6, FUT9, TGIF1, BIN2, RCAN3, BHLHA15, SLC33A1, ABHD17C, SOX4, FBXW8, TVP23A, LRRC49, ASPH, MIOS, ARHGAP5, ALKBH5, SESTD1, TMEM63A, PAM16, MMS19, TNFSF11, BUD31, SYNE1, DNAJC12, SELP, RBBP4, KIZ, RFWD3, USP8, TMEM186, SPG7, FABP4, CCND1, IMPACT, BMPR2, IGLL1, CCSAP, ZC3H7A, PYGB, LCMT1, PMM2, LPAR6, AMDHD2, ADHFE1, TBC1D4, SLC36A4, ANKRD9, NDFIP2, IMPA2, KCNAB1, SMPD3, ALDH2, TNKS, NCKAP1, ANKH, CSTPP1, ATF2, CACNB4, SLC17A9, FMNL2

Column: supp_gkr868_nar-01809-d-2011-File010.xls-Set_A_fancj_wrnblm-Gene_Symbol
Caption: Supplementary Data
Genes (1994): DDB2, PLA2G15, KCTD20, SRF, MIX23, UNG, WASHC3, TMEM245, ABCD4, HVCN1, ZNF384, XAF1, F2RL1, HMGCL, DCTD, APOO, ST3GAL2, CYB561A3, TMEFF2, SOCS3, IRF2BP2, PFKFB4, MEF2C, MRPL22, AIF1L, DCUN1D1, NPTN, CAVIN2, SDR16C5, PTK2, NUDT19, HMBS, TCF3, SNCAIP, ILF2, PDRG1, RNH1, GON4L, TM7SF3, SMYD2, C1GALT1, RASSF2, TRIP12, TPD52, GHRH, MYLIP, KSR1, CARS2, DIS3L2, RELL1, SFXN2, METRNL, ZMYND8, STMN1, NUP88, RAB8A, PRDX4, DCPH1, SLC25A16, LHPP, CRISPLD2, RFTN1, C1orf198, HMCES, FER, TMEM163, CTSS, TACC3, WASF2, PIGN, SEL1L3, SLC30A4, ARRDC2, SETBP1, STEAP3, IL1RAP, MTUS1, SYNE1, RXFP1, GFOD2, WWP1, IQSEC1, DNM1, PLA2G4A, RASGEF1A, PTPRF, CEPT1, TXLNA, LAMTOR3, TMBIM1, VAV2, CLIC2, UBE4A, CDH2, RBBP4, DCAF1, FKBP15, GLIPR1, CLOCK, MRPS21, CYFIP2, RBM15, CHLSN, ARHGAP19, LYPLAL1, RFK, TBCD, PDE6G, TET1, WDR76, GPR157, FGFR1OP2, CYTL1, METTL25, LPAR4, FKBP7, ELMOD2, CRTAM, DIPK2A, NOX1, TPRA1, GNG2, SCYL2, SMAD2, ZBTB2, HERPUD1, RAB36, NT5C2, IPO5, NCF2, STRAP, DUSP1, UAP1, FAM32A, COPA, MIOS, IMMP2L, PEX6, SKIC8, TCTN1, AGA, NEIL3, CEP20, HIC2, RNF149, LRIG1, HEXD, SGF29, KIF21A, NDUFA9, CMTM7, SLITRK4, CCNA1, ELL, PPID, ST3GAL5, ZC3H7A, LPCAT2, PAX3, PIP4P2, CREB3L2, CHST2, CSRP1, ALDH3A2, CCDC92, MAPK8, HUS1, FANCA, SMAD7, RRM2B, CRLF3, TGIF1, TUBB4B, TMX4, NUS1, RNASEL, RHOQ, POU2F1, SSX2IP, CFL2, PRPF3, MDM4, ZNF704, GAB3, RETREG3, POLR1C, MRPS22, RB1, TJP2, FANCF, ASIC2, DCBLD2, SLIT3, URM1, GPX8, FUNDC2, MTMR12, TATDN1, KLHL9, SURF4, COL22A1, ARHGAP17, PLCH2, ANTXR2, PPM1M, SPECC1, RIPK1, PECR, CDR2, NBAS, ZDHHC20, ZSWIM5, ATP6V1E1, SIPA1L1, SUCLG2, CMYA5, TTLL1, MDH1B, RAD51, TECPR2, ARL6IP1, DEF6, UBE2K, EMB, FLI1, MIB2, MPZL3, GATD3, PLD4, ANP32A, R3HDM2, BCL9, CSGALNACT2, PSMG1, NSUN5, CRYZ, GRAMD2B, CYP24A1, MFGE8, SETDB2, LTV1, ARHGAP18, FOXL2, BLOC1S5, CMC1, ARFGAP2, RFFL, PTK2B, SSR3, PIK3R3, RREB1, IFT54, NKIRAS1, SLC4A2, TTLL12, UPP2, TOP3A, MME, HDDC2, B3GALNT2, WBP4, RRAGB, TNRC6A, DGKE, DACH2, CRAT, CREM, CTBP2, GPR174, CAMK2G, OXCT1, ECE1, ABCA3, HECTD2, CEP152, SUN1, PARD3, TIPRL, E2F5, MINDY2, CD226, ARHGAP45, SELENOK, CHMP4C, IFNAR2, ERRFI1, C3, PSEN1, REL, PRIM1, PICK1, SBNO2, NEK3, PHYH, BHLHE40, NCSTN, CEP70, NUBPL, UGCG, GINS1, TRAK1, ANXA11, COMMD5, MYH4, NR3C2, SLC20A2, RPS28, ERF, NFYB, CHAF1B, LCP1, SACK1A, IFNGR2, DAD1, BST1, SLC35E1, CCNL1, IARS1, FANCI, MICAL3, ERMARD, FKBP6, XRCC2, RRBP1, CKS1B, RNF14, CDH8, MAS1, NUAK1, QRSL1, CNOT8, PXK, GFPT1, MRTFA, SOCS1, MACROH2A1, CHAF1A, PAK2, CHPF2, SPECC1L, CKS2, CDK14, TRIM8, COPE, AMACR, TBXT, ZRANB3, EDARADD, LEMD2, RUBCNL, MRPS12, GLE1, XPR1, SPRY2, ANKRD16, SH3PXD2A, MID1IP1, SEC61A2, PSAP, LRRFIP1, FKBP1A, ACAD9, CAMSAP1, WFS1, CADPS, SNX3, TRNAU1AP, NRF1, RAB20, SRD5A3, PHYHIPL, MARVELD3, ATP6V0B, TRAF5, ARPC4, SLMAP, ITGAV, GALNT6, ACSL5, LIPA, KAT2B, CCNI, TRIM14, TRIM35, LPP, GRHPR, IGF2R, SOX4, SAP30L, TP53I3, INTU, SAP30, RAP1GDS1, SLBP, HACD4, DYNC1I2, GTF3C3, BAZ2B, RDM1, TRAPPC4, SEMA3E, PANK1, PLOD1, BSG, PRKN, SYK, TBCK, MCM5, APPBP2, TGOLN2, OGDH, SEC11C, KLHL14, STK25, FMNL1, LAMB1, TPTE2, IRF2BPL, ZDHHC14, MAPK1IP1L, ERC1, KDM8, TSHZ3, CARMIL3, RUNDC1, SPART, SHISA2, ATP6V1D, IP6K2, CHST15, NUDT5, MYO9B, RPL38, TIMM44, PSMD4, FEN1, ABHD17B, COQ8A, HNRNPU, TMEM108, CADM2, SPRING1, LARS2, TMEM243, CLDND1, KCNK1, CEP250, UBE2R2, HPS1, BAG2, STIM1, ALKBH3, MOXD1, TARS3, SELENOP, OLFML2A, KLHDC3, GSTK1, MIER1, REEP3, LCA5L, OXLD1, ADD3, YTHDF1, CACUL1, STRBP, BCL2, WDR37, NCOA2, PRKCA, FAF1, BTK, PIP4K2A, MAPDA, SUPT5H, RNF7, ITFG2, EDEM3, ICE2, SOAT1, RIPOR3, ZPBP2, GMPPB, EVI2B, COQ3, METTL9, RASSF5, METTL24, CCL20, TARBP1, DLL1, NOTCH1, CHN1, NUP214, CRLS1, NUDT6, NAT2, CSF2RA, IL10RB, SH3GLB2, ASRGL1, NARF, SOX5, RPP40, ELOVL7, VMP1, PELI1, PLEKHF2, CHRNA5, UHRF1, SNAPC5, MCAM, DPY19L1, LDAH, STOX2, TPRN, FAM135A, ZMPSTE24, AKR1B10, DUSP5, MRPL24, HMGA2, VWA3A, TFIP11, CCND2, SSBP2, PID1, ISG20L2, CYB5A, DDO, ATAD2, JAK3, CD3D, GCLC, NFATC2, PPARG, ALKBH2, DOP1A, SETD4, SLC66A3, DEAF1, ZPBP, SLITRK2, ZEB2, INSIG2, SLC35E3, TENT4A, KCNAB2, CYP4V2, OCIAD1, DDT, WDSUB1, LCT, PARP11, TERT, CETN3, PSME3, RAB40B, ACBD7, DBF4, ASAP2, TAGLN3, ADAT1, TTC7A, NDUFB4, GNPDA1, DNAJC18, TADA2A, KIF3A, STX7, PACRG, TXNDC5, LAPTM5, CPNE8, AGFG1, FRRS1L, CEP192, MRPL57, APAF1, PFKP, TMEM129, SLC25A17, TBL3, CCR6, COQ10B, ATP2B1, SYNGR3, CSTA, DOK7, SEMA3C, LAMA5, HACL1, GYG1, PTTG1, KLHL7, COL4A5, ZPLD1, CD38, ARHGAP15, HADH, L3HYPDH, RGS20, NFIB, MXI1, DSCAM, EFCAB14, TMEM74, GATD1, SLC25A21, MCMBP, TOM1L1, ENOPH1, FABP5, LGR4, PRKCH, DZIP1, TAOK3, QRICH1, RGS1, PCCA, NAPB, MAPT, EIF1B, NUCB2, GALNT11, NHLRC1, NDST2, NUDT7, AADAT, ST6GALNAC4, PPP2R3B, BTC, TRAM1, COQ4, NAA16, MYO3A, NEDD9, NRBP1, CTNNA1, CDKL1, PDIA5, STK26, GDI2, PEX10, DNAJC1, EHBP1, SDHAF4, ERLIN2, EVI2A, ZDHHC2, DYRK2, TNIK, NOTUM, SIAH2, RAB9B, GALM, ALS2, MSRB1, SLC18B1, LMO2, RPS6KB1, BTBD8, ABCB10, CERK, NXPE3, EVL, LOXL3, TCF12, PPIB, GALNT9, RAB3GAP1, ITPR3, SAP130, HCK, MTSS1, NFIA, CHCHD7, CPT1A, HINFP, LIN9, SNX25, SHMT1, NUDCD3, CPE, SPATA4, ZAR1L, AGL, GNA11, PTPRG, NAAA, CABLES1, CD151, CCDC137, TXN2, MICAL1, MALSU1, AKAP12, FAM13B, GIGYF2, SERF1A, KIF5C, FERRY3, SKA2, AFDN, RNF19B, CYRIA, VPS50, RTN4, TAX1BP3, CDON, PHACTR4, TM9SF4, QPCTL, RAP1A, KCTD8, RPS6KA5, INPP5K, IGDCC3, CHD2, GTF3C6, RPP38, TUBB2B, HOPX, PIP5K1B, GOLM1, SPATA18, CASP8AP2, REXO1, CTBS, HS1BP3, N4BP2L1, CD3E, RUFY1, VPS72, TLN1, CYTH3, MBNL3, GPR65, E2F8, GNAI1, E2F1, BRD2, KHDC4, MFSD11, SCLT1, CTSB, PISD, NOTCH2, CEP350, SLX4, SRGN, IGF1R, DAP3, PLXNA2, FAM117A, PCTP, SWAP70, RPGRIP1L, ADAT2, MED21, GUF1, WWC1, UEVLD, LFNG, PDILT, NR2F2, PRKCB, SLC35D1, TMEM192, ACSS1, KLHL41, DHTKD1, ARHGAP5, TRAF3IP3, STX2, VMA21, SFXN5, HRAS, DERA, WASHC5, KLHL18, FBXO40, ASB2, GPR180, PACSIN3, DPF3, ZNF706, CENPC, DBNDD2, SLC32A1, NDUFA8, RIPK2, SF3A3, KYAT3, RASGRP3, SMARCA4, BAG5, ORC5, ZAR1, SF3B4, WIPI2, TP53RK, CTSV, ATP6V1B2, TMEM119, IGFBP7, CDKN2B, UBE2E1, EZR, OTUD7B, TDP2, SP3, RSPH1, UBXN6, RGS18, NGLY1, MAP3K14, ALDH4A1, MAMDC2, GNAI3, PRDM2, WIPF1, IMPA2, CCDC34, LSP1, STK17B, SGCZ, SMARCE1, ASB9, CYFIP1, USP38, RABGEF1, ECHS1, LONRF3, NSMCE1, MMP2, RFC2, PCOLCE2, ENPP2, SUSD6, D2HGDH, BDH2, ARHGAP24, POU2AF1, TTI1, SLC38A9, MTX2, UQCRQ, GPR176, NREP, TMEM156, CDH11, NFIC, INPPL1, TM6SF1, SRP9, NOCT, PCYT1A, TARS1, ORC6, NAPRT, ACTN1, DOK3, WSCD2, ACYP1, NFKBIA, PNPLA3, MSH2, CDC14B, KIF21B, BEND4, VLDLR, ZNF639, PDSS2, FGGY, MCM2, DPM1, MTHFD1, SPATS2L, STAG2, NAT9, RBMS1, DCXR, ACOX3, NT5C3B, KCNK10, SH3BP5, CCDC13, SLC30A5, APMAP, ATP6V1C2, ETFRF1, PAPSS1, SLC35F5, MEST, ASMTL, TNIP1, PARVA, GFUS, RBL2, PRCP, BCLAF1, LTBP1, LSM14A, ATRIP, C5orf24, NR2C2, GCH1, SLC9A9, CHD7, NCKAP1, STX8, ZC3H12C, EAF2, ABTB1, POFUT2, SNX10, SLC38A1, HENMT1, EMP1, ZNF341, FXYD6, DTX4, ALG12, YEATS4, ACSL1, CORO1C, LCLAT1, FAM76B, ECI2, SNAPC3, TMEM51, LYRM7, LIMD1, PDGFB, ATXN7, KCNA2, EIF2AK4, STT3A, HSP90B1, PALLD, CAPN7, CDS2, AP3S2, MED24, CD72, CD81, SLC35A1, CEP76, UCK2, NEDD4L, DPYS, LIMD2, ARHGDIB, TNFSF13B, ADIPOR2, AP5Z1, PSPC1, ADHFE1, RNF207, ORC1, RIPOR2, SQOR, DNAJC10, TNXB, GNPDA2, KIF18B, PRXL2A, ARL6, CBLN4, GSN, NEK6, PYGB, MACROH2A2, MRAS, KCNT2, MTHFD1L, PHF14, L3MBTL2, ARMH3, BCAT1, OSBPL1A, ARL5B, NLK, ITM2B, NFS1, MTX3, CTSD, HASPIN, ATG5, ZCCHC7, PPM1A, VPS41, PROS1, AMER1, NDFIP1, ZNF277, NCOA5, SYT1, SNX4, ANKIB1, NAPEPLD, PMP22, PITPNM3, SNX7, IMP3, TTL, SCN1A, KCNG1, EBF1, RAB27A, HMBOX1, CUL2, THSD7A, SLC43A2, POLG, CTNNB1, YIPF6, DPYSL2, SRSF10, ALDH2, HELLS, C2CD3, USP34, C4BPA, SYPL1, LYZ, GLIPR2, SH3GL1, FUBP1, IFT140, CHST11, MRPL39, TMEM130, UNC50, TPBG, TTC32, HACD3, FGFBP2, TMEM175, CD200, AVL9, PHLPP2, LRPAP1, CREBL2, CKB, SLC33A1, HSD17B11, HAND2, CFAP36, NUDT4, TMEM82, PIBF1, KCTD12, DNTTIP1, TTC21B, MAPRE2, IRF6, FN1, HNRNPAB, USP5, CEP112, SBF2, HECW1, CCDC50, TNRC6B, SCFD1, TMEM164, SLC2A3, MGST1, SYCP3, ZDHHC13, IFFO1, TMEM38A, BCL11A, ELMO1, B3GLCT, RHNO1, CCDC69, PRKACB, SLC16A14, SYTL4, MTHFD2L, MCUB, HAVCR1, PHF12, PLCG2, MANF, FBXO33, THYN1, DNAJC14, FBF1, WSB2, PLCH1, PIGX, BAG1, ANKRD28, SAMD8, TMEM43, ERGIC3, SPEN, PLK2, DCX, GRAP, COG6, SETD9, TNKS, FOXN3, TTC39A, SLAMF1, FYN, GRK3, SACS, ERP44, CNDP2, CMBL, MAN2A2, CSK, DDX27, NAIF1, AGGF1, TAF8, TRIO, CGGBP1, PUDP, WASHC4, DRAM2, BLVRA, SOWAHC, LAPTM4A, TRIT1, AGAP1, GART, ITPRIPL2, CKAP4, LITAF, DYNC1LI2, TBL1X, MOCS1, CDC14A, MVP, CXCR5, IRF1, POMK, USP8, SMAD1, MPP3, TMEM184C, COL20A1, TFEB, ERICH1, SPICE1, EXTL2, SMIM19, SHQ1, NCOR2, PRKAR2A, TMEM208, LHFPL5, C1orf21, TBPL1, SAMD13, CYBRD1, KPNA4, UBL3, SCAF8, GMIP, GNB5, ITM2A, GSR, ACP3, FA2H, SPPL2A, BPNT1, SCG5, TCEANC, GPATCH2, SLC25A37, SIRT2, FOXO1, USP42, TCAIM, TNFSF10, TTC12, SDCBP, COLGALT2, TOX3, CYTIP, CWF19L1, PTCHD1, PBRM1, LUM, PPP6R2, PPARD, ABTB3, BMERB1, PRNP, DNAAF9, MAD1L1, MSI2, CARD19, MED23, PHC3, NHSL3, CLIP1, ANXA6, ZDHHC21, PITPNM2, IRF7, TWF2, SORBS2, MYBL2, RCAN3, LEPROT, DPYSL3, DAPP1, PRSS35, GPSM1, RRP1B, SLC39A8, FAIM, DENND3, YARS2, DECR1, ANGEL2, SDF4, OSBPL2, PRKAG2, RHOB, OAF, DDOST, MAP4K4, CYP20A1, STIL, ASPN, MGAT4B, ECHDC3, RIN3, VPS29, ARHGAP25, MYO10, TIAM2, ACAD11, RASA1, RBM34, CCDC186, AGTRAP, UBB, NEK4, GRSF1, ID2, STIM2, SEC14L1, OXNAD1, SYNJ2BP, PTPN21, FMNL2, ASH1L, KIAA1217, MPPED2, SNRK, FBXW4, RGCC, HOMER1, SOCS5, LACTB2, CMTM4, TMEM123, GSTT1, KLF3, AS3MT, SMIM14, FRRS1, SKP1, CNOT1, SRGAP3, COMTD1, EGR1, SUMF2, GPAT4, ZMIZ1, SPTAN1, HDGF, MAGI2, RBM5, GOLGA4, ICA1, UFSP2, VPS35, RIT1, RASAL1, TIMD4, IRF8, PDE8A, SMCO4, TNFRSF18, SCFD2, RAB31, P2RY6, CARHSP1, CCDC30, MRPS35, MYBL1, AARSD1, DPCD, DYNC2H1, ERCC4, VTN, CBLL1, AP3D1, FZD1, REV3L, TMEM131, PTS, SYT11, NRIP1, ASPH, CELF1, DBT, PKP4, CENPK, DENND5B, FBXL18, RPAIN, DNAI3, CCNJ, DGKH, AP1M1, B3GNT2, SEC24D, PYCR2, SLC43A3, SAXO6, ATG4A, RNF157, BICD2, NFKBIZ, SAR1B, SEL1L, MAP1LC3A, ZNF831, ZNF462, PDLIM5, SINHCAF, AGBL1, RNLS, EXOC6, AURKA, CNOT10, PITPNM1, WDR82, DENND2A, ATP10A, APPL2, LRP3, ECHDC1, GSDMA, SLC22A3, CEP104, MOCS3, PRKCD, EHMT1, TK1, STC2, UACA, MCFD2, RIMS1, STK17A, TESC, HIP1, FSTL5, PITHD1, PDIA4, ADGRA3, TFPI, SETD7, ZSWIM1, SLF2, TOR4A, USP49, MCL1, ANKRD52, ACADSB, PIK3R1, ATP2C1, LAMP1, SAT1, PPP1R16B, EFEMP1, SLK, HS6ST2, E2F4, PARPBP, DMAC2L, TRPC4AP, FBXO9, ZW10, PARP8, TSEN2, RXRA, POMGNT2, AGPAT2, TMEM41A, MICALL1, PIK3AP1, TXNDC15, QTGAL, RAD51B, TNFSF11, LPAR6, ZNF423, CLSTN2, ALDH5A1, SPATA20, BCL6, CACHD1, UBA3, PTPRS, SNRPA1, SLC9D1, EMSY, CCNE2, SLC31A1, UBE2O, LBR, PRKAR1B, MYO1C, BANK1, TBX6, SLC17A5, ZBTB1, USF1, HSPA12A, ANKRD10, UST, TM9SF2, IGHMBP2, POLL, NDFIP2, BLK, SESTD1, TPR, QTMAN, PHLPP1, THAP1, OTUD4, ENSA, NFIL3, TPRKB, METTL22, PHLDB1, DUSP14, FAM162A, GPR183, RTN4IP1, PPP1R14C, ADAR, PER2, HS6ST1, UBE2N, KDM5B, FBXW7, LNPK, RBP5, SUCNR1, PHLDA2, MCOLN2, MCEE, ZNF407, MRPL13, EFCAB11, TPST2, MRRF, RETSAT, ATG4B, MYCBPAP, FNBP4, AMPD3, AMY2A, JAZF1, FBP1, ICMT, CYSTM1, DHX35, GLCCI1, SMYD4, ATP6V1H, DPAGT1, IL4R, CHMP4B, DUSP22, NUP54, MMUT, CPSF7, EIF4ENIF1, IL18, RPH3A, UBE2T, CNN2, ARHGAP21, LURAP1, EIF2AK1, EDC3, CABCOCO1, RAB12, GNPTAB, BCOR, ERBIN, HAGH, NELFCD, KCNMB1, DOLK, REPS2, CAMKK2, RESF1, NCK2, PHYHD1, CASTOR2, NELL2, KIFBP, SASH3, BRCA2, TBC1D19, HCLS1, ZNF106, CCDC32, IL16, CETN1, PPT1, WDR26, ATRN, FRY, MTRF1L, SLC17A9, ACOT13, PSME4, SERHL2, TWNK, NBEAL1, CSTPP1, FUCA1, SESN1, PPP1R13B, APOOL, RAB43, CHD1L, POMT1, TCP11L2, ITGA9, CLK3, HHEX, CD1C, COL17A1, SPRED1, FBXL12, MTAP, TMEM53, METTL16, TMEM263, CTSZ, MRPS10, OPTN, VDAC1, MON2, TBC1D9B, NUP58, SLF1, ZCRB1, DCAF6, FAM110B, LMAN1, HOMER3, CITED4, SMC5, ARG2, NIPSNAP3A, EEF2K, VDR, LIG4, FABP7, RAD54L, SBDS, B3GNT5, CAP2, DIAPH1, ARRDC4, RCCD1, NALCN, TUBB1, ASAH1, MPP7, SRGAP1, CDK5RAP2, METTL4, INTS14, PLPPR5, TSC22D1, CENPF, TNPO3, LMO4, STRN, GNAQ, SOX9, NEUROD6, RPL31, KCNJ5, NT5C1B, PYCR3, ILK, FAAP24, OSTF1, HACD1, RPN1, EXO1, TOR1AIP1, SFRP1, FAN1, PTPN7, FANCL, ARHGEF39, SUZ12, C12orf57, GADD45B, DUSP3, PTPN4, HMGXB4, ANO5, POPDC3, CIB2, RPS6KA1, CHSY1, C21orf91, CHUK, ANXA2, SPNS3, DPYSL4, HMGN3, PRDM15, ARHGEF18, ANKRD9, LAP3, RNASET2, TSPAN2, SELENOW, FLT1, CA3, NQO2, EGFL7, PLEKHA2, ATP9B, TMEM64, SYCP2, ACAT2, FOXG1, LPXN, DCAF7, RBKS, PLEKHB2, DNMT3A, DEDD, ATAD5, TDP1, VPREB3, IL10RA, GAD2, AKR7A2, PARP6, PSEN2, PTP4A1, SCG3, PHF20, DYNLRB2, EPRS1, EXT1, TTC7B, FAM184A, RUNDC3B, RBM38, TNFAIP8, SLC5A9, FUT9, CCR8, ARRDC1, SLC48A1, GORASP1, TMEM248, PSIP1, RNPEP, TF, TACC1, USP44, TEDC2, OSTM1, SFRP2, TIMM21, GLG1, COMP, ZFAND3, SRPK1, COG2, MYO5A, OSBP2, QNG1, LBH, HPGDS, NEMF, PRDM1, CCDC125, PIK3R4, ZBTB8B, SLCO4A1, ATP6V1C1, RAP1GAP, CPSF6, SLC37A3, AMN1, CPNE4, ATP2B4, UBQLN4, TRIB2, MLIP, THOC2, PLEKHA3, GIMAP8, NCF1, GXYLT1, ITGA4, ACTR3B, EFNB2, MTFR1, RBP2, PPM1D, SRI, SNX27, SSRP1, DPP7, VPS45, DCBLD1, PARL, DCUN1D4, TNRC6C, FGF12, MRS2, CRAMP1, ITSN2, GALNTL6, RABGAP1L, NSMF, MTARC2, CRMP1, SLC22A16, DCTN5, APEX1, MRAP2, RGS19, GPRC5C, NUGGC, EOGT, MGAT3, RAC1, ALCAM, LEMD3, EEPD1, PRCC, ATP13A3, CPEB2, RHOG, CDT1, WBP2, SETD2, TICRR, SMURF2, DCUN1D2, PLA2G10, CD74, APP, HSDL1, NF1, FAR2, PER3, TVP23A, DDX20, GLOD5, AXIN1, PLS3, ITGB2, ILRUN, BATF, ELF1, TRIM39, CRADD, SNRNP35, BATF3, BEND7, SCAF4, IGFBP2, ATXN7L1, RNF34, PSMB4, BCO2, PARVG, ST6GAL1, GLUD1, ANKRD44, EPHB3, ZNF503, MAP2K5, GOSR2, GALNT18, SPI1, NSUN3, UBFD1, KMT2A, TOMM7, ARNT, BOK, RHOBTB1, EMC2, BRPF1, NADSYN1, PVALB, VRK1, SUB1, SHC1, ATP1A3, ASXL1, MAST2, PRIM2, GPM6A, PMPCB, CCDC134, LMX1B, VGLL4, LONP2, URI1, PRKCE, PGRMC1, IQCH, ITGA6, BANP, CMKLR2, PLPP1, RAD54B, CPOX, RGS9BP, SLU7, DUSP11, BCKDHB, COQ2, GAS2L3, CHMP7, BRCA1, EPN2, JTB, DSE, PROX1, EML4, EDEM1, NUDT14, GPM6B, RAB11FIP4, MCPH1, RP2, SUGCT, HIF1A, EPHA7, LAMP3, CAPN3, DNAJC13, MSH6, TLR6, STK10, PRRG1, PPDPF, CTPS2, WNT9A, ELL2, C8orf33, LTAP1, TGDS, SET, CAMTA1, SCAMP1, PHKA2, CDCA7, ISCA2, OBI1, RIOX2, SIMC1, JARID2, BTBD1, ATP6AP1, MLLT6, RBM45, ANXA10, PGGHG, SLC7A3, SCN4B, TRAPPC3, FOXK2, LY96, INTS6, CLXN, TMEM131L, MAL2, AMMECR1L, ASXL2, MMGT1, LRP11, FAM174A, ANTKMT, MIMS2, NT5C3A, USP28, MGAT4A, DDRGK1, NFKB1, RFWD3, PAX5, KCNAB1, RIPOR1, CLK2, PTPN5, UBE3C, RAD18, RILPL2, TSPAN12, SLC24A4, ADAM33, RFC1, SIK3, RCL1, NLRC3, AICDA, GPCPD1, KLHL12, RBL1, CST3, RMI1, EPC2, MTHFD2, P4HB, GOLT1B, MYO1B, FAM81A, SMAP2, DYNC2LI1, MFAP3, NCOA7, MDK, LIN54, PLA2G12A, HIVEP2, PGS1, ARPC1B, EXOG, CD79B, LRRC74A, ATAD2B, CYLD, SFT2D2, ACOT9, SDC3, PLA2G7, PIGK, JMJD4, GSDME, SMAD3, CANX, ZFP92, CHST3, PPP3CA, TFDP2, NMD3, BRAT1, RUSC1, TMEM138, KIFAP3, MYD88, PLEKHO1, IFRD1, TIMM50, JAM2, TMEM60, CHST6, NFIX, SSR1, OLFM1, KDM3A, ZFYVE21, CC2D2A, ENTPD6, SPAG6, PDCL3
